Source: Rummagene, which extracts columns of genes from supplementary tables. Genes are given as human symbols even where the study used another organism, and not in the table's order.

Genes (30): DVL3, FGFR1, CDK12, MYCN, CTTN, MYC, ABL1, PIK3CA, ERBB2, FOS, SOX2, FADD, BRAF, RAF1, CDC73, ATR, KRAS, PIK3CB, MET, SRC, ASXL1, MCL1, CCNE1, EGFR, CDK9, CDK4, MDM2, CCND1, GNAS, AKT1
Column: 12881_2019_909_MOESM2_ESM.docx-3-Oncogenes
Caption: the TCGA datasets contained 31 types of cancer of 9159 samples (see Additional file **2**)  Additional file 2: Table S1. Datasets of CCLE, NCI-60 and 31 cancers in TCGA and the number of samples used in this study. Table S2. KEGG pathways enrichment of top 1000 genes with r of fitting from the lowest to the highest for TCGA datasets. Table S3. KEGG pathways enrichment of top 1000 genes with r of fitting from the lowest to the highest for cell lines datasets combining CCLE and NCI60. Table S4. Lists of 30 most popular oncogenes with ρ and the count of copy number amplification and expression level upregulation across 9159 tumor samples. Table S5. Lists of 10 most popular tumor suppressor genes with ρ and the count of copy number deletion and expression level downregulation across 9159 tumor samples. Table S6. Identified 560 AUGs and 365 DDGs. Table S7. The distribution of AUGs and DDGs across 22 chromosomes. Table S8. High relation of 9 concordant genes with the development and progression of numerous cancers. Table S9. Correlation analysis of genes with a significant correlation between CNV and differential protein expression in literature. Table S10. Variation tendency validation of genes with a significant correlation between CNV and differential protein expression in literature. Table S11. Stable expression level over various copy number of small nucleolar RNAs in cell line dataset. Table S12. Stable expression level over various copy number of small nucleolar RNAs in T dataset

Genes (10): MLH1, TP53, SMAD4, RB1, APC, VHL, CDKN2A, PTEN, MEN1, ATM
Column: 12881_2019_909_MOESM2_ESM.docx-4-Tumor_suppressor_genes

Genes (545): ZNF623, NARS2, CCT5, ARMC1, SHARPIN, ARFGAP1, ZNF707, OSBPL2, FNTA, TAF6, CHTOP, BAG4, VCPIP1, PI4KB, IARS2, CERS2, SLC25A36, ACTL6A, AP3M2, TBC1D31, UTP25, ZNF622, TIPRL, FBXO28, DDX59, IMPA1, VPS8, SLC25A44, MRPS30, TMEM68, IPO9, DLG1, ABCF3, SLC50A1, SEC62, FYTTD1, SNX27, METTL18, FBXL20, RFC4, SENP2, CLTC, TACO1, UBAP2L, INTS4, FBXL6, NDUFS6, COMMD5, PRUNE1, CEP89, NCSTN, TBCE, MRPL15, PSMA7, FTSJ3, ATAD2, TAF4, ACAP2, TMCO1, PDCD6, MED24, POGZ, TGS1, ZNF706, TFDP2, GORAB, SPIDR, TARS2, DERL1, UBQLN4, HPS3, STAU2, ATF6, FXR1, MTMR12, MAF1, NBN, SCNM1, ANKRD27, PEX2, HDGF, ZNF672, DDX27, DESI2, RAD54B, SH3BP5L, EIF2A, MRPL9, USP21, PIP5K1A, RMDN1, ABCC5, PRPF6, ORMDL3, KLHL12, ZNF517, NELFCD, UCKL1, SSR2, NIT1, PPFIA1, SETDB1, POLB, PARL, PSMB4, NDUFB9, GABPB2, PFDN2, FLAD1, SLC52A2, DAP, RAD1, VDAC3, SLC25A32, FADD, CTTN, MRPL36, NUDT19, UQCRB, NDUFS2, POP4, RIT1, STX16, EXOC3, RTF2, POLR2H, PIK3CA, METTL2A, CCT2, LSM14A, DUSP12, TATDN1, TSNARE1, EIF3E, GMEB2, SUCO, DSCC1, TYW2, SLC39A1, MRPS28, LRCH3, TOMM20, KLHL24, JTB, PPOX, MED29, USF1, DNAJC19, IKBKB, PIGX, MSL2, YTHDF3, EXOC7, ATR, TM9SF4, MRPS22, MTG2, NDUFB5, PDCD5, ZNF687, DBR1, MAGEF1, INTS8, SS18L1, MSL1, DPY19L4, YY1AP1, FAM91A1, RBM34, UTP23, CCDC127, PYGO2, THAP12, AMZ2, KDM5B, CDC73, GRINA, GID8, TIMM50, FBXO45, GINS4, APH1A, PDCD10, TBCCD1, KDM2A, ENTREP3, NIPBL, PDAP1, MRGBP, UBR5, WASHC5, THEM6, U2SURP, NCBP2, INTS3, POFUT1, COIL, SMG8, SMIM19, METTL13, DDHD2, CPSF1, SNAP47, HEATR6, TAF5L, DNAJC21, VPS45, RUSC1, LSM1, UBA2, TPM3, RIPK2, NMD3, SERP1, DNAJB11, RNF170, PYCR3, ERLIN2, RNF168, RPRD2, DAP3, CSTF1, DEDD, PIGM, SF3B4, IFT80, RO60, BRD9, GPAA1, COPA, CHCHD7, NUP107, MSTO1, FAM131A, TOP1MT, PPP1CA, UBE2V2, PAIP1, PCYT1A, B4GALT3, OPA1, PUF60, POGK, ZFTRAF1, YTHDF1, RECQL4, SLC33A1, ATP13A3, TLK2, ARFGEF1, ECE2, UCK2, FOXK2, MED10, RPL30, TMEM65, GOLPH3, MTBP, LRRC14, RAD21, PABPC1, OTUD7B, SDHA, HAX1, LSG1, PSMD12, TMEM183A, PTK2, RPS6KB1, CLK2, ZFAND1, ATP6V1C1, CEP72, GATAD2B, UQCRFS1, COPB2, MED13, VAPB, PSMD4, RNF121, HSF1, TAF2, YEATS2, SENP5, BPNT2, RRS1, GOLGA7, UBE2Q1, TDRKH, EIF3H, NPLOC4, PHC3, PTDSS1, DIDO1, NDUFC2, SRP68, SIAH2, PPP1R2, MTX1, ENY2, MYNN, URI1, NUP85, POLR3C, STAU1, RIDA, PPP6R3, GMPS, EIF4A2, PMF1, SPRTN, SAP30BP, INTS2, PLPBP, SQLE, RAB22A, WDR70, VPS28, SPATA2, ZBTB35, DHX36, ELOC, GBA1, EXOC8, CEBPG, UBE2W, PTCD1, ARHGEF11, BRF2, MOCS3, ZNF251, ESRP1, IGHMBP2, AP2M1, LSM14B, MRPS7, TMEM41A, EMC2, ATP6V1H, RBM48, VPS72, ECT2, MRPL13, NSMAF, SMG7, MRPS17, MRPL47, BOP1, CCDC47, TRAM1, COP1, SAMD4B, RB1CC1, ATPSCKMT, DPM1, PAK4, CPNE3, RAE1, ARF1, SMC4, ADAR, CLCN2, SCAMP3, CRTC2, ANP32E, STK3, ZC3H3, LTO1, ISG20L2, NSUN2, VCF1, ANKRD46, ADIPOR1, CLNS1A, SMARCD2, COPS5, TULP3, DGAT1, TPD52L2, HLTF, SCRIB, RNF139, ZKSCAN5, CNOT2, PRPF3, LYSMD1, DDX42, ARMC8, MRPS14, ZNF639, SDHC, ZNF16, NSMCE2, PAF1, PAK2, MFN1, DVL3, CCT6A, FH, ASH2L, DCAF8, GOLPH3L, EXOSC4, AGO2, NUDCD1, PDRG1, NOL11, YWHAZ, CYRIB, KPNA4, ADCK5, TBL1XR1, TIGD5, RHNO1, ANGEL2, TONSL, LACTB2, MTFR1, FBH1, RPL8, TUBD1, KAT6A, ZNF507, EIF4G1, ZFP41, KRAS, SMG5, ARL8A, HOOK3, BRIX1, CHRAC1, PRKCI, SACK1H, POLR2K, PPP1R15B, TENT4A, USP32, EHHADH, CDC42SE1, ALG8, STARD3, PPP1R16A, TADA1, RSRC1, ARPC1A, MCCC1, PSMD2, NSD3, RNF114, OTUD6B, POP1, COMMD2, TFB2M, DCAF7, NADK2, RAB11FIP1, TARS1, ZC3H11A, DROSHA, GON4L, APPBP2, UBE2V1, SCYL3, PEX19, NTAQ1, ERBB2, ALG3, PSMC5, AHCTF1, TRA2B, ADSS2, EID2, NDUFAF6, MAPRE1, FDPS, XXYLT1, CYC1, WDR53, ENSA, UFC1, RAB2A, RSF1, WDR26, RNF13, SEC61G, GFM1, RNF7, SNAPIN, MROH1, FASTKD3, TM2D2, GPATCH4, WIPF2, ARNT, CCT3, EIF2B5, MTRR, ACBD6, PSMD8, TERF1, ATP11B, H3-3B, HEATR1, PRCC, PIGC, F11R, OSGIN2, TMEM70, STRADA, SUPT5H, AZIN1, MIEN1, PSMD3, NUCKS1, LAPTM4B, GNPAT, DCUN1D1, CASC3, TCEA1, NUP133, PSMC4, UBXN7, RABIF, BLZF1, ZNF34, COG2, ARHGAP39, ZNF250, ILF2, MED1, THAP1, GGPS1, GPATCH1, DCAF13, EBAG9, MTDH, ZNF696, RBBP5, VIRMA, CLPTM1L, MED30, ZNF7, PFDN4, PHF20L1, TRAPPC9
Column: 12881_2019_909_MOESM2_ESM.docx-5-AUGs

Genes (355): AP3B1, CAPZA1, PPP2R2A, TRAPPC11, ERICH1, MRPS31, DYM, MBTPS1, GLUD1, ANKRD11, ZUP1, ATG9A, ZDHHC7, SNX19, VAC14, MLYCD, CHMP7, ERCC3, WBP4, LCMT2, PTGR3, DIS3L2, KPNA3, CASP3, ATP6V1B2, SIRAL1, LEPROTL1, TCP1, SIK3, GOPC, GPBP1, MLLT3, APC, AP2A2, CCNC, TMEM167B, CTDNEP1, MTHFSD, EMC8, ZNF395, STK16, PPP2CB, NARS1, TDRD3, BIN3, INTS6, STK11, BRD7, TRIM13, CDADC1, VPS4B, SYNCRIP, ARID1B, ARFIP1, PHF10, FAM120B, RTF1, STRIP1, ACTR8, DEF8, SPG7, TBC1D22A, CDC40, CSNK1G2, PUS3, WDR36, ATP9B, EIF3J, ATAD1, OGFOD1, MBD1, SMIM8, RPP30, SIRT3, PAFAH1B1, PPP1R7, RFT1, COG3, MED4, SKP1, MINPP1, WDR33, VPS18, ARIH2, ORC4, RABEP1, RIC8A, NUP43, AQR, NAA16, TMEM242, AP1G1, RNF123, IP6K1, DHX29, WDR41, POLR2C, USP10, RNF167, MTRF1L, UTP15, UBE2D3, CYB5B, ALG12, BRD1, TSPYL1, TRIM35, ITM2B, NUCLEOLIN, PIGB, PSMD7, AKIRIN2, USP19, MIER3, CWC27, FXR2, CHTF8, VPS37A, TNFRSF10B, SMAD4, CERT1, FASTKD2, DCP2, CLN8, RMDN3, SPG11, TRIP12, RAD17, DLAT, WDR82, NDUFA10, CCDC25, CXXC1, MAP1LC3B, PANK4, CEPT1, CGGBP1, SCAF8, RELCH, ACTR1A, COX10, SLC30A5, ME2, UFSP2, DIMT1, GLT8D1, TTI2, TUBGCP2, RARS2, DCTD, NHLRC3, LRRC57, PPWD1, MRPS27, MMS19, GLG1, EIF2AK4, BUD13, KBTBD6, TAF9, TMEM161B, CSNK2A2, ZNF407, CUL3, CHMP1A, RNLS, PCM1, TBP, TTC19, ATG12, HIF1AN, GLOD4, REXO1, UBE2G1, SIKE1, DHX30, HAUS2, NFRKB, NUP50, TERF2, ORC3, SETDB2, RNF111, WDR7, ZNF202, IST1, FOCAD, ERCC8, AP3D1, DDX19A, RWDD4, INTS9, ATMIN, MTAP, MRPL44, PHRF1, DVL2, XRCC5, MBD2, SNAP23, ARB2A, EIF4E2, ESD, TENT2, GIGYF2, THAP4, UBE4A, VPS36, KDSR, TNKS, NAP1L4, GIN1, TXNL1, NIPA2, FBXL17, PHF11, MTMR9, ZC3H13, PPIP5K2, WDFY2, ANKRA2, HSDL1, CUL5, RAB28, ENTPD4, VPS11, MEAK7, IFT74, FAN1, TIMM21, FHIP2B, CDAN1, SHLD2, GTF2E2, ATG16L1, ATXN10, BAP1, PLAA, LRCH1, PSME3IP1, ZW10, EMC4, SRP14, REEP5, NT5DC1, MFAP1, USP16, PITPNA, INTS10, CHD1, NUDT15, PPP2R2D, ELAC1, TRIM33, SPCS3, TERF2IP, RPUSD4, ALG9, KLHL9, AGGF1, IVD, TMEM218, HDAC2, QRICH1, PTCD2, RNF214, VPS39, TMEM115, HDHD2, CDPF1, MEX3C, INO80, RHOA, NDUFAF1, BNIP3L, PGGT1B, PTEN, VPS26B, CAAP1, CNOT7, SPRYD7, DMTN, IPO11, PPP6R2, SUGT1, EI24, ELP3, XPO7, UBE3A, SHQ1, UBE2F, FBXO8, KLLN, PIGN, CTDP1, UFM1, IWS1, SENP3, IRF2, HINFP, KARS1, SRP19, STX18, MTREX, RHOBTB2, SMIM15, DCTN6, RPP14, SMAD2, MBP, LMF2, RIOK2, ERBIN, COX15, ELAC2, TMX3, SLC25A46, CEP164, CNTROB, MCPH1, ZNF18, POC5, KCTD9, DDX20, NUFIP1, HDLBP, COPS8, ERI1, CDKN2AIP, RNASEH2B, CSDE1, USP4, BET1L, RETREG2, LYRM2, WTAP, TCF25, PPP3CC, RPAP1, R3HCC1, POLR3D, FYRD1, MAP2K4, SMARCAL1, COPS7B, SUCLA2, SNX14, MSH3, ZC3H18, FBXO25, DHX38, MAP3K7, TMEM87A, STK25, RB1
Column: 12881_2019_909_MOESM2_ESM.docx-5-DDGs

Genes (5): PPFIA1, MTAP, FADD, CTTN, PIGX
Column: 12881_2019_909_MOESM2_ESM.docx-7-Gene_symbol

Genes (5): FADD, ERBB2, FGFR1, EGFR, MET
Column: 12881_2019_909_MOESM2_ESM.docx-8-Protein; 12881_2019_909_MOESM2_ESM.docx-8-Gene_symbol; 12881_2019_909_MOESM2_ESM.docx-9-Protein; 12881_2019_909_MOESM2_ESM.docx-9-Gene_symbol

Genes (6): CTTN, FADD, PIGX, PPFIA1, MTAP, FYTTD1
Column: 12881_2019_Article_909.nxml--Official_symbol
Caption: a strong relation to patient overall survival including 5 AUGs and 1 DDG (Table **3**)  Nine highly concordant genes of 5 AUGs and 1 DDG show the strong association with clinical overall survival (OS) in corresponding cancer patientsFYTTD1CTTNPPFIA1PIGXFADDMTAP

Paper: PMC6842483
